Source: Rummagene, which extracts columns of genes from supplementary tables. Genes are given as human symbols even where the study used another organism, and not in the table's order.

Genes (49): ACSM3, ALDH1A1, ANKRD28, AREG, ARMCX1, AVP, BEX1, BEX2, BEX5, BST2, CCDC42, CD164, CDH7, CFH, CLEC9A, CLU, CRHBP, DLK1, EGFL7, EMCN, FAM133A, H2BC21, HLF, HOPX, HSD17B14, IDS, IL18, KRT18, KRT8, LDOC1, LIMCH1, MDK, MECOM, MLLT3, MMRN1, MSRB3, MYCT1, NPR3, NRIP1, PCDH9, PRDX1, PRKG2, RBPMS, SOCS2, SPINK2, SYPL1, TCEAL2, TSC22D1, UCHL1
Column: bcd-24-0342_supplementary_tables_s1-s21_suppst1.xlsx-S2_-_Cell_State_Markers-HSC

Genes (45): ANGPT1, ANKRD28, ARMCX1, AVP, BEX2, C9orf43, CD164, CDK6, CRHBP, CYTL1, DDAH2, EGFL7, ELMO1, FAM117A, FHL1, GATA2, GNA15, H2AC25, H2BC21, HSD17B11, HTR1F, IGSF10, IL18, LAPTM4B, MDK, MED12L, MEIS1, MLLT3, MSI2, MYCT1, NPR3, NRIP1, PBX1, PCDH9, PRKG2, RAB37, SERPINB1, SPINK2, SYPL1, TAF1D, TAOK3, TESPA1, ZBTB16, ZBTB20, ZNF385D
Column: bcd-24-0342_supplementary_tables_s1-s21_suppst1.xlsx-S2_-_Cell_State_Markers-MPP-MkEry

Genes (48): ANGPT1, ANKRD28, AVP, BEX1, BEX2, BST2, C9orf43, CALN1, CD164, CD34, CHRM3, CLEC9A, CRHBP, CRYGD, CSF3R, CYTL1, DYNLT5, EGFL7, GNAI1, HOPX, HOXA9, HSD17B11, HTR1F, IDS, IL18, KRT18, KRT8, LAPTM4B, LRBA, MBOAT7, MDK, MLLT3, MSI2, MSRB3, MYCT1, NKAIN2, NPDC1, NPR3, NRIP1, PRDX1, PROM1, RBPMS, SPINK2, SYPL1, TAOK3, TFPI, TM4SF1, TSC22D1
Column: bcd-24-0342_supplementary_tables_s1-s21_suppst1.xlsx-S2_-_Cell_State_Markers-MPP-MyLy

Genes (49): ABCC4, ADRA2A, ATP6V0A2, C12orf76, CD164, CDK6, CNRIP1, CPA3, CPPED1, CTNNBL1, CYTL1, DDAH2, DEPTOR, DTD1, FCER1A, GATA2, H2AC25, HPGDS, HTR1F, IGSF10, IL1B, LEPROT, LIMS1, MED12L, MLLT11, MYCT1, NLK, PBX1, PCDH9, PDZD8, PGAP4, PHACTR4, PHTF1, PKIG, PLEK, PRKACB, RAB37, RNF130, SERPINB1, SLC40A1, STXBP5, STXBP6, SVOPL, TAFA2, TESPA1, TIMP3, ZBTB16, ZBTB20, ZNF385D
Column: bcd-24-0342_supplementary_tables_s1-s21_suppst1.xlsx-S2_-_Cell_State_Markers-MEP

Genes (50): ABCC4, ACSM3, CCDC28B, CD84, CDK4, CDK6, CNRIP1, CSF2RB, CTNNBL1, CYTL1, DEPTOR, FADS1, FCER1A, FSCN1, GATA1, GATA2, HDAC7, HPGDS, HYAL3, ICAM4, IL1B, ISYNA1, ITGA2B, MEST, MPST, MYC, NAA38, NET1, NMI, PDLIM1, PDZD8, PHACTR4, PHTF1, PKIG, PRKAR2B, PSTPIP2, RNF130, SERPINB1, SERPINE2, SLC27A2, SLC39A3, SLC39A4, SLC40A1, STAT5A, STXBP5, STXBP6, TAFA2, TPM1, YARS1, ZNF385D
Column: bcd-24-0342_supplementary_tables_s1-s21_suppst1.xlsx-S2_-_Cell_State_Markers-BFU-E

Genes (50): ABHD4, ACTN1, ADCY6, ADRA2A, ALOX12, ANXA3, ARHGAP6, CAMK1, CLEC1B, CMTM5, DAAM1, DAD1, DTD1, EFNB2, FERMT3, GP1BA, GP6, GP9, IGSF10, ILK, ITGA2, ITGA2B, ITPKA, KIF2A, LIMS1, LTBP1, MED12L, MMRN1, NRGN, PBX1, PDIA5, PDLIM1, PF4, PLEK, PPBP, PROS1, PRTFDC1, RAB27B, RAP1B, RGS18, RSU1, SELP, SLC37A1, SLC44A1, TGFB1I1, TLN1, TPM1, TTC27, VWF, WFDC1
Column: bcd-24-0342_supplementary_tables_s1-s21_suppst1.xlsx-S2_-_Cell_State_Markers-Megakaryocyte_Precursor

Genes (50): ABCC3, ACRBP, AQP10, C19orf33, CLDN5, CLEC1B, CMTM5, CTTN, ENKUR, ESAM, F13A1, FRMD3, GNAZ, GNG11, GP1BA, GP9, GRAP2, GRHL1, H2AC6, H2BC11, H3C10, HEXIM2, HGD, LGALS12, LGALSL, MAP3K7CL, MARCHF2, MFAP3L, MLH3, MMD, NEXN, NRGN, PCP2, PDGFA, PF4, PGRMC1, PPBP, PTCRA, RGS18, RUFY1, SCN1B, SH3BGRL2, SMOX, TBXA2R, TMEM140, TMEM40, TNFSF4, TNNC2, TREML1, TUBB1
Column: bcd-24-0342_supplementary_tables_s1-s21_suppst1.xlsx-S2_-_Cell_State_Markers-Megakaryocyte

Genes (50): ALOX5AP, ANGPT2, ANXA1, ASRGL1, BACE2, CAMLG, CD63, CLC, CNRIP1, CPA3, CSF2RB, DHRS9, DTWD2, EPS15L1, EREG, EXD3, FCER1A, GATA2, GLUL, HDC, HPGD, HPGDS, HYAL3, IKZF2, IL5RA, ITM2A, ITPR2, LMO4, MIPEP, MS4A2, MS4A3, NAALADL1, NLK, ORAI3, PDZD8, PLIN2, PRG2, PRSS57, RNASE2, SEMA3C, SLC18A2, SLC45A3, SNX5, SRGN, ST8SIA6, STAR, TPSAB1, TTC27, TTLL7, VAT1
Column: bcd-24-0342_supplementary_tables_s1-s21_suppst1.xlsx-S2_-_Cell_State_Markers-EoBasoMast_Precursor

Genes (49): ALDH1A1, APOC1, APOE, CASP3, CDC42BPA, CDK4, CNRIP1, CSF1, DENND10, DHRS11, ELOVL6, EPCAM, EPSTI1, FAM178B, FAM89A, FHL2, FSCN1, FXN, GAR1, GATA1, GBGT1, HDAC7, HMGN5, HNRNPAB, ISOC2, ITGA2B, KCNH2, KLF1, MPC2, MPST, MYC, NECAB1, NFIA, PDZD8, PHF6, PKIG, PLIN2, PNMT, PPP1R14A, REXO2, SLC39A3, SLC39A4, SLC39A8, SMIM10, SORD, TFR2, TMEM14C, TPM1, TRIB2
Column: bcd-24-0342_supplementary_tables_s1-s21_suppst1.xlsx-S2_-_Cell_State_Markers-CFU-E

Genes (50): AHSP, AKR1C3, APOC1, ARV1, B3GALNT1, BLVRB, BOLA3, CA1, CCT6A, CNRIP1, DNAJA4, ENG, EPCAM, FAM178B, FAM89A, FKBP4, FXN, GAR1, HEBP1, HES6, HMGN5, HNRNPAB, ISOC2, KCNH2, KLF1, LPCAT3, METAP2, MPC2, NFIA, NME4, NMNAT3, NMU, NOP10, PAK1IP1, PCCB, PLA2G12A, PRDX2, REXO2, SMIM1, SMIM10, STK25, SYNGR1, TAF9, TFR2, TMEM141, TMEM14C, TPGS2, TRAP1, TSPAN17, UBAC1
Column: bcd-24-0342_supplementary_tables_s1-s21_suppst1.xlsx-S2_-_Cell_State_Markers-Pro-Erythroblast

Genes (50): ADD2, AHSP, AK1, ALAD, APOC1, ARV1, BLVRB, BOLA3, CA1, CA2, CAST, CD36, CDC20, DNAJA4, EPCAM, EPOR, FAM178B, FECH, GCLM, HBA1, HBB, HBQ1, HEBP1, HES6, HMBS, HMGN5, KCNH2, KLF1, MBOAT2, METAP2, MPC2, MYL4, NFIA, NME4, OAT, PRDX2, REXO2, RFESD, SMIM1, SYNGR1, TFDP1, TFRC, TMEM14B, TMEM14C, TSPAN17, TUBB2A, TUBG1, UBAC1, UROD, UROS
Column: bcd-24-0342_supplementary_tables_s1-s21_suppst1.xlsx-S2_-_Cell_State_Markers-Basophilic_Erythroblast

Genes (50): ADIPOR1, AHSP, ALAS2, ARG1, BCL2L1, BLVRB, BNIP3L, BPGM, BSG, CA1, CCNDBP1, DCAF12, DMTN, EPB42, FBXO7, FECH, GYPA, GYPB, HBA1, HBA2, HBB, HBD, HBM, HEMGN, HMBS, IFIT1B, KRT1, LGALS3, MIMS2, MKRN1, NCOA4, NFIX, NUDT4, PDZK1IP1, PIM1, SELENBP1, SLC14A1, SLC25A37, SLC25A39, SLC2A1, SLC4A1, SNCA, STRADB, TMCC2, TRAK2, TRIM58, TSPAN5, TSPO2, XPO7, YPEL4
Column: bcd-24-0342_supplementary_tables_s1-s21_suppst1.xlsx-S2_-_Cell_State_Markers-Orthochromatic_Erythroblast

Genes (50): ABCB10, AHSP, AK1, ALAD, ALAS2, BLVRB, CA1, CA2, CA3, CPOX, CR1L, CTSE, DHRS13, EPB42, EPOR, FECH, GCLM, GYPA, GYPB, H1-0, HAGH, HBA1, HBA2, HBB, HBD, HBM, HEMGN, HMBS, HTRA2, LBR, MGST3, MIMS2, MYL4, NUSAP1, PIGQ, PRDX2, RFESD, RHAG, RHCE, SLC25A37, SLC25A39, SLC4A1, SMIM1, TFDP1, TFRC, TLCD4, TSPO2, TUBG1, UBAC1, UROD
Column: bcd-24-0342_supplementary_tables_s1-s21_suppst1.xlsx-S2_-_Cell_State_Markers-Polychromatic_Erythroblast

Genes (48): AKR1A1, ANGPT1, ANKRD28, APEX1, AREG, BEX2, BZW2, C1QTNF4, C9orf43, CCNB1IP1, CD34, CDK6, CLDN10, CRHBP, CRYGD, CSF3R, DYNLT5, EGFL7, ENO1, FLT3, GNA15, H2AC25, HOPX, HOXA9, HSP90AB1, IFTAP, IL18, IMPDH2, KRT18, LAPTM4B, MBOAT7, MPG, MSI2, MSRB3, NOB1, NPDC1, NPR3, PRDX1, PROM1, RBPMS, RNF220, SELL, SERPINB1, SPINK2, SYPL1, TAOK3, TCEAL4, TNFRSF1A
Column: bcd-24-0342_supplementary_tables_s1-s21_suppst1.xlsx-S2_-_Cell_State_Markers-LMPP

Genes (50): BEX1, C1QTNF4, CD34, CDCA7, CDK4, CDK6, CENPH, CKS1B, CLDN10, CLGN, CPXM1, DCTPP1, DHFR, DUT, EGFL7, ENO1, FABP5, GGH, H2AZ1, H4C3, HELLS, ISYNA1, KLHL23, LAPTM4B, MCM7, MDK, MFGE8, MGST1, MSRB3, NPDC1, NPW, NUCB2, NUCKS1, PHGDH, PRDX1, PRIM1, PRSS57, RAD51AP1, SCCPDH, SPARC, SPINK2, STMN1, TK1, TMEM106C, TMEM97, TUBA1B, TUBB, TYMS, UBE2C, UNG
Column: bcd-24-0342_supplementary_tables_s1-s21_suppst1.xlsx-S2_-_Cell_State_Markers-Cycling_Progenitor

Genes (50): ANKRD28, APEX1, ATP8B4, C1QTNF4, C9orf43, CALR, CD34, CDCA7, CDK6, CEBPA, CLDN10, CLEC11A, COMT, CPA3, CRYGD, CSF3R, EGFL7, ENO1, EREG, ERLIN1, FABP5, FAM216A, FARSA, HENMT1, HSPB1, IGFBP7, IGLL1, IMPDH2, MGST1, MPO, MSRB3, NAALADL1, NIT2, NME1, NPDC1, NPM3, NPW, NUCB2, PRAM1, PROM1, PRSS57, PYGL, RAB32, SERPINB1, SFXN4, SPARC, SPINK2, TM7SF3, TNFSF13B, TRH
Column: bcd-24-0342_supplementary_tables_s1-s21_suppst1.xlsx-S2_-_Cell_State_Markers-Early_GMP

Genes (50): AZU1, C1QTNF4, CALR, CEBPA, CEBPE, CFD, CLDN10, CLEC11A, CPA3, CST7, CTSG, DUT, ELANE, EREG, ERLIN1, FABP5, FKBP2, FUT4, GGH, GPI, H2AZ1, HGF, HSP90B1, HSPA5, IGFBP2, IGLL1, KBTBD11, MANF, MGST1, MPO, MS4A3, NAALADL1, NPW, NUCB2, P4HB, PDIA6, PHPT1, PRSS57, PRTN3, RAB32, RNASE2, RNASE3, RNASEH2C, SDF2L1, SERPINB10, STAR, SUCNR1, TRH, VAMP5, VAT1
Column: bcd-24-0342_supplementary_tables_s1-s21_suppst1.xlsx-S2_-_Cell_State_Markers-GMP-Cycle

Genes (50): ATOX1, AZU1, C1QTNF4, CALR, CEBPA, CEBPE, CFD, CLDN10, CLEC11A, CPA3, CST7, CTSG, DENND10, DPM3, ELANE, EREG, ERLIN1, FABP5, FNDC3B, FUT4, GPI, HGF, HSP90B1, HSPB1, IGFBP2, KBTBD11, MGST1, MPO, MS4A3, NAALADL1, NPW, NUCB2, P4HB, PHPT1, PRSS57, PRTN3, RAB32, RNASE2, RNASE3, RNASEH2C, SDF2L1, SEC61G, SERPINB1, SERPINB10, SRGN, TMEM258, TNFSF13B, VAMP5, VAMP8, VAT1
Column: bcd-24-0342_supplementary_tables_s1-s21_suppst1.xlsx-S2_-_Cell_State_Markers-GMP-Neut

Genes (50): ADISSP, AK4, AZU1, C1QTNF4, CCL23, CEBPD, CFD, CITED4, CLEC11A, CSTA, CTSG, DBI, ELANE, F13A1, FABP5, FUT4, GSTP1, HGF, HSP90B1, KBTBD11, KIAA0930, LGALS1, LY86, LYST, LYZ, MEF2D, MGST1, MNDA, MPO, MRPL33, MS4A3, MS4A6A, MTARC1, NT5DC2, PLAC8, PRSS57, PRTN3, PYCARD, RAB32, RETN, RNASE2, RNASE3, RUNX1, SERPINB10, SERPINB8, SPNS3, SRGN, TASL, TNFSF13B, VAMP8
Column: bcd-24-0342_supplementary_tables_s1-s21_suppst1.xlsx-S2_-_Cell_State_Markers-GMP-Mono

Genes (50): ANXA2, AZU1, CEBPD, CES1, CFD, CKAP4, CSTA, CTSZ, EMILIN2, GRN, H2AJ, IFI27L2, IL17RA, IQGAP1, KCTD12, KIAA0930, KLF4, LGALS1, LY86, LYST, LYZ, MNDA, MPO, MRPL33, MS4A4A, MS4A6A, NAIP, NICOL1, NUP214, PYCARD, RAB32, RASSF4, RBM47, RECK, RETN, RNASE2, RNASE3, S100A8, S100A9, SAMHD1, SERPINB10, SERPINB2, SERPINB8, SLC44A1, SRGN, STAB1, STXBP2, TMEM170B, TSPO, VCAN
Column: bcd-24-0342_supplementary_tables_s1-s21_suppst1.xlsx-S2_-_Cell_State_Markers-Early_ProMono

Genes (50): ANXA2, CAPG, CD14, CD93, CDA, CEBPD, CES1, CFD, CFP, CKAP4, CST3, CSTA, CTSD, CTSZ, CYBB, FCER1G, FCN1, GRN, ITGAM, KCTD12, KLF4, LGALS1, LST1, LYZ, MEGF9, METTL9, MNDA, MS4A6A, MXD1, NICOL1, PADI4, PLAUR, PLBD1, RAB31, RETN, RNASE2, S100A10, S100A11, S100A12, S100A6, S100A8, S100A9, SCPEP1, STAB1, STXBP2, TMEM170B, TSPO, TYMP, TYROBP, VCAN
Column: bcd-24-0342_supplementary_tables_s1-s21_suppst1.xlsx-S2_-_Cell_State_Markers-Late_ProMono

Genes (49): AP1S2, ASGR1, C5AR1, CD14, CD300E, CD68, CD93, CDA, CFP, CLEC4E, CLEC7A, CSTA, CTSS, CYBB, CYP1B1, FCER1G, FCN1, FGL2, FPR1, G0S2, IER3, KCTD12, LGALS2, LST1, LYZ, MAFB, MNDA, MPEG1, MS4A6A, NAMPT, NCF2, PLAUR, PLBD1, PSAP, RBP7, S100A11, S100A12, S100A8, S100A9, SAT1, SERPINA1, SGK1, SLC11A1, SLC7A7, THBS1, TREM1, TYMP, TYROBP, VCAN
Column: bcd-24-0342_supplementary_tables_s1-s21_suppst1.xlsx-S2_-_Cell_State_Markers-CD14_Mono

Genes (50): AIF1, APOBEC3A, BCL2A1, C1QA, C5AR1, CAMK1, CD68, CDKN1C, CLEC7A, COTL1, CSF1R, CTSS, CXCL16, FCER1G, FCGR3A, HCK, HES4, HMOX1, IFI30, IFITM3, LILRA1, LILRA5, LILRB2, LRRC25, LST1, LYPD2, MAFB, MS4A7, NAMPT, PILRA, PSAP, RHOC, S100A11, SAT1, SERPINA1, SIGLEC10, SLC11A1, SLC2A6, SLC7A7, SPI1, STXBP2, TCF7L2, TIMP1, TNFRSF1B, TPPP3, TYMP, TYROBP, VMO1, WARS1, ZNF703
Column: bcd-24-0342_supplementary_tables_s1-s21_suppst1.xlsx-S2_-_Cell_State_Markers-CD16_Mono

Genes (50): ALDH2, ANXA2, ANXA5, APAF1, BASP1, CACNA2D3, CAPG, CES1, CFP, CLEC10A, COTL1, CST3, CSTA, CTSH, CTSV, CTSZ, DPYSL2, ENHO, FCER1A, FCER1G, GPR183, GRN, HLA-DMB, HLA-DPA1, HLA-DQA1, HLA-DRB1, IGSF6, IL13RA1, KCTD12, KLF4, LGALS1, LY86, LYZ, MNDA, MTMR11, NDRG2, PAK1, RAB11FIP1, RNASE2, RNH1, S100A10, SAMHD1, SERPINB8, SH2B3, SNRNP25, SPATS2L, SPI1, ST14, UPK3A, ZNF503
Column: bcd-24-0342_supplementary_tables_s1-s21_suppst1.xlsx-S2_-_Cell_State_Markers-Pre-cDC

Genes (50): ALDH2, ANXA2, ANXA5, AP1S2, C1orf162, CD1C, CD1D, CD1E, CD86, CFP, CLEC10A, CLEC4A, COTL1, CPVL, CSF2RA, CST3, CTSH, ENHO, FCER1A, FCER1G, FGL2, GPR183, GRN, HLA-DMA, HLA-DMB, HLA-DPA1, HLA-DPB1, HLA-DQA1, HLA-DQB1, HLA-DRA, HLA-DRB1, HLA-DRB5, IFI30, IGSF6, IL13RA1, KCNK6, KLF4, LGALS2, LY86, LYZ, NDRG2, PHLDA2, PKIB, PLAUR, PLBD1, S100A10, SAMHD1, SGK1, TYMP, ZNF385A
Column: bcd-24-0342_supplementary_tables_s1-s21_suppst1.xlsx-S2_-_Cell_State_Markers-cDC2

Genes (50): BASP1, BATF3, BTLA, C1orf162, C1orf54, CADM1, CAMK2D, CCDC126, CCND1, CD74, CD83, CLEC9A, CLNK, COXFA4L3, CPNE3, CPVL, CST3, CXCL16, DNASE1L3, EGLN3, FNIP2, HAVCR2, HLA-DMA, HLA-DMB, HLA-DOB, HLA-DPA1, HLA-DPB1, HLA-DQA1, HLA-DQB1, HLA-DRA, HLA-DRB1, HLA-DRB5, IDO1, IFT20, IRF8, KCNK6, LGALS2, LGMN, LY86, NDRG2, PLCD1, PPM1J, PPT1, S100A10, SERPINF2, SNX3, THBD, TSPAN33, VAC14, WDFY4
Column: bcd-24-0342_supplementary_tables_s1-s21_suppst1.xlsx-S2_-_Cell_State_Markers-cDC1

Genes (50): ALDH2, ALOX5AP, ANXA2, AXL, C12orf75, CCDC50, CSF2RA, CST3, CTSH, CTSV, CYB561A3, DAB2, ENHO, FBLN2, FCER1G, FCGRT, GPR183, HAMP, HLA-DMB, HLA-DPA1, IL3RA, IRF7, IRF8, KLF4, LGMN, LILRA4, LILRB4, LTK, MYO1E, PLAC8, PLD4, PLP2, PPM1J, PPP1R14A, PROC, PTGDS, PTPRE, RAB11FIP1, RNASE6, S100A10, SAMHD1, SCN9A, SCT, SPIB, SULF2, TGFBI, TNNI2, UGCG, UPK3A, VASH1
Column: bcd-24-0342_supplementary_tables_s1-s21_suppst1.xlsx-S2_-_Cell_State_Markers-ASDC

Genes (48): ACY3, ADA, BAALC, BCL11A, CD200, CD34, CLNK, CXXC5, DDAH2, DENND6B, DNTT, EPHB6, FLT3, FUT7, HOPX, HOXA9, IGFBP6, ITM2C, JUP, KCNK17, LAT2, LDLRAD4, LPIN1, LZTFL1, MAP1A, MED13L, MN1, MSI2, NEGR1, NOTCH1, NPTX2, NREP, PAM, PDE7A, RNASEH2B, RUNX2, S100Z, SATB1, SCAI, SDK2, SLC2A5, SOX4, SPINK2, SPNS3, TCF4, TSC22D1, TTC3, UMODL1
Column: bcd-24-0342_supplementary_tables_s1-s21_suppst1.xlsx-S2_-_Cell_State_Markers-MLP

Genes (49): ADA, AFF1, BAALC, BCL11A, BLNK, CD200, CD79A, CD99, CLIP2, CLNK, CYGB, DDAH2, DNTT, FLT3, GLRX, IGLL1, ITGA4, JUP, LAIR1, LAT2, LDLRAD4, LRRC26, MAN1A1, MAP1A, MED13L, MME, MN1, MSI2, MYLK, MZB1, NEGR1, NREP, NRXN2, PAG1, PMAIP1, PRCD, S100Z, SATB1, SCAI, SCN3A, SDK2, SOX4, SPINK2, SPRY1, TCF4, TRH, UMODL1, VPREB1, ZCCHC7
Column: bcd-24-0342_supplementary_tables_s1-s21_suppst1.xlsx-S2_-_Cell_State_Markers-CLP

Genes (48): ABCG2, ADA, AFF1, AGPS, ATP1A3, BAALC, BCL11A, BLNK, CD22, CD79A, CD99, CMTM2, CYGB, DNTT, EBF1, ETS2, FBXW7, GLRX, HRK, IGLL1, KAZALD1, LAIR1, LAT2, LGALS3BP, LTB, MED13L, MFAP4, MME, MSI2, MYLK, NPY, NRXN2, PAG1, PRCD, PRDX1, PSMA6, RAG1, RCSD1, SCN3A, SOCS2, SPRY1, TCF4, TP53INP1, UBASH3B, UMODL1, VPREB1, VPREB3, ZCCHC7
Column: bcd-24-0342_supplementary_tables_s1-s21_suppst1.xlsx-S2_-_Cell_State_Markers-Pre-ProB

Genes (50): ACY3, ADA, ATP10A, BLNK, CAPG, CCR7, CLNK, CYSLTR1, CYTH4, DDIT4, DENND6B, DUSP4, FLT3, FUT7, FXYD7, GSN, GSTA4, IGFBP6, ITGB7, ITM2C, KIF17, LAT2, LGALS1, LGMN, LSP1, MED13L, MEF2A, MS4A1, NEGR1, NREP, NYNRIN, PLD4, PLP2, RASD1, RUNX2, RUNX3, SATB1, SCPEP1, SDK2, SEMA4D, SHD, SOX4, SPINK2, SPNS3, SUPT3H, TASL, TNFRSF18, TNFRSF4, TNNI2, TTN
Column: bcd-24-0342_supplementary_tables_s1-s21_suppst1.xlsx-S2_-_Cell_State_Markers-MLP-II

Genes (50): ACY3, ADA, AKR1B1, BCL2, BIK, BLNK, CACNB4, DHTKD1, DTX4, ERCC1, FABP5, FLT3, FUT7, GAPT, HLA-DMB, IRF8, ITM2C, KIF17, LAT2, LDLRAD4, LGALS1, LSP1, NEGR1, NREP, NUDT5, NUDT8, NXT2, PDE7A, PHGDH, PLAC8, PLD4, RNASE6, RNASEH2B, RUNX1, RUNX2, SATB1, SDK2, SERPINB8, SHD, SOX4, SPNS3, STMN1, TASL, TCF4, TIFAB, TMIGD2, TNNI2, UBL7, VAMP8, WDR49
Column: bcd-24-0342_supplementary_tables_s1-s21_suppst1.xlsx-S2_-_Cell_State_Markers-Pre-pDC

Genes (50): APP, AURKB, BIRC5, C12orf75, CCDC50, CD2AP, CDCA3, CDK2AP2, CDKN2D, CDKN3, CEP55, CIB2, CKS1B, DCPS, GTSE1, H4C3, HMGB2, HS3ST1, IDH3A, IL3RA, IRF7, IRF8, ITM2C, LGMN, LILRB4, MAPKAPK2, MKI67, MS4A4A, NIBAN3, NUSAP1, PLAC8, PLD4, PLP2, PTPRS, RNASE6, RUNX2, SCT, SEL1L3, SHD, SPIB, STMN1, TCF4, TMPO, TNNI2, TOP2A, TUBA1B, TUBB, UBE2C, UGCG, ZWINT
Column: bcd-24-0342_supplementary_tables_s1-s21_suppst1.xlsx-S2_-_Cell_State_Markers-Pre-pDC_Cycling

Genes (50): ALOX5AP, APP, ASIP, C12orf75, CCDC50, CD2AP, CLEC4C, CLIC3, CLN8, CYB561A3, DNASE1L3, GZMB, IL3RA, IRF4, IRF7, IRF8, ITM2C, LAMP5, LDLRAD4, LGMN, LILRA4, LILRB4, LRRC26, MAPKAPK2, NOTCH4, NPC2, PACSIN1, PLD4, PPP1R14B, PROC, PTCRA, PTPRS, RNASE6, SCAMP5, SCT, SEC61B, SERPINF1, SHD, SLC15A4, SMPD3, SPIB, TCF4, TMEM8B, TNFRSF21, TPM2, TRAF4, UGCG, VEGFB, ZDHHC17, ZFAT
Column: bcd-24-0342_supplementary_tables_s1-s21_suppst1.xlsx-S2_-_Cell_State_Markers-pDC

Genes (50): AKAP12, ARPP21, CD79A, CD79B, CD9, CLEC14A, CMTM7, CMTM8, DEPP1, DNTT, DUSP26, EBF1, ERGIC1, FHIT, GNG11, HMHB1, HPS4, IGLL1, LAPTM5, LCN6, LHPP, MDM2, MLXIP, MME, MT1X, MYLK, NEIL1, NPY, P4HA2, PPP3CC, PXDN, QRSL1, RAG1, RAG2, RCSD1, SH2D4B, SIAH2, SMAD1, SMIM3, SOCS2, SSBP2, SYNE3, TCF4, TMEM243, TOP2B, TP53INP1, TSPAN14, VPREB1, VPREB3, ZCCHC7
Column: bcd-24-0342_supplementary_tables_s1-s21_suppst1.xlsx-S2_-_Cell_State_Markers-Pro-B_VDJ

Genes (50): AKAP12, AURKB, CARHSP1, CD79B, CMTM7, CMTM8, COL5A1, CYGB, DDX39A, DNTT, DYNLT2B, E2F2, EBF1, ERGIC1, EZH2, FAM111B, FHIT, H2AX, H4C3, HMGB1, HMGB2, HMGN2, IGLL1, KAZALD1, LAT2, LMNB1, MAD2L1, MAD2L2, MKI67, MME, MXD3, NPY, NUSAP1, PAG1, PCNA, PHGDH, RCSD1, SAE1, SMC4, SOCS2, SSBP2, STMN1, TOP2A, TOP2B, TUBA1B, TUBB, TYMS, USP1, VPREB1, VPREB3
Column: bcd-24-0342_supplementary_tables_s1-s21_suppst1.xlsx-S2_-_Cell_State_Markers-Pro-B_Cycling

Genes (49): AEBP1, ASF1B, AURKB, BCL7A, BIRC5, BUB3, CARHSP1, CD19, CD72, CD79A, CD79B, CDCA8, CDKN2A, CMTM8, E2F2, EIF4A3, EZH2, FAIM, FAM111B, H2AX, H4C3, HMGN2, IGLL1, LMNB1, MAD2L1, MAD2L2, MKI67, NUSAP1, PAX5, PCNA, PDLIM1, RFC5, SAE1, SMC4, SSBP2, STMN1, STRBP, SYVN1, TCF3, TCL1A, TIFA, TOP2A, TUBA1B, TUBB, TYMS, UBE2C, VDAC1, VPREB1, VPREB3
Column: bcd-24-0342_supplementary_tables_s1-s21_suppst1.xlsx-S2_-_Cell_State_Markers-Large_Pre-B

Genes (50): ABHD15, ACSM3, AEBP1, AFF3, APBB2, ARPP21, BACH2, BCL7A, BMP3, CCDC112, CD19, CD72, CD79A, CD79B, CD9, CDC25B, CDHR3, CLMB, CMTM7, CMTM8, DTX1, FCRLA, H1-2, HRK, IRF4, LDLRAD4, LHPP, MME, MYO1C, NEIL1, NIBAN3, NOXA1, NSMCE1, P4HA2, PAX5, PCDH9, QRSL1, RCSD1, RGS2, SERHL2, STIM2, TCF3, TCL1A, TCL1B, TIFA, TMEM243, TMEM38A, VPREB1, VPREB3, WASF1
Column: bcd-24-0342_supplementary_tables_s1-s21_suppst1.xlsx-S2_-_Cell_State_Markers-Small_Pre-B

Genes (50): ADAM28, AFF3, ARHGAP24, BANK1, BIRC3, BLK, BTLA, CD19, CD22, CD37, CD40, CD72, CD74, CD79A, CD79B, CD83, CLMB, CXCR5, CYB561A3, FCER2, FCRL1, FCRL2, FCRLA, HLA-DMB, HLA-DOB, HLA-DQA1, HLA-DQB1, HLA-DRA, HLA-DRB1, HVCN1, IL4R, MACROD2, MARCHF1, MEF2C, MS4A1, MYO1C, NCF1, NEIL1, NFKBID, NIBAN3, P2RX5, PAX5, PNOC, RAB30, RALGPS2, RRAS2, SMIM14, TCL1A, TNFRSF13C, VPREB3
Column: bcd-24-0342_supplementary_tables_s1-s21_suppst1.xlsx-S2_-_Cell_State_Markers-Immature_B

Genes (49): ACP5, ADAM28, AIM2, ARHGAP24, BANK1, BIRC3, BLK, CD19, CD22, CD37, CD40, CD74, CD79A, CD79B, CD83, CNFN, COBLL1, CPNE5, CXCR5, EZR, FCER2, FCGR2B, FCRL1, FCRL2, FCRLA, HLA-DMB, HLA-DOB, HLA-DPB1, HLA-DQA1, HLA-DQB1, HLA-DRA, HLA-DRB1, HVCN1, LTB, MARCHF1, MS4A1, NFKBID, P2RX5, PNOC, POU2F2, PRDM2, RALGPS2, SP140, SWAP70, TLR10, TMEM154, TMEM156, TNFRSF13B, TNFRSF13C
Column: bcd-24-0342_supplementary_tables_s1-s21_suppst1.xlsx-S2_-_Cell_State_Markers-Mature_B

Genes (50): AAK1, ADTRP, AK5, AP3M2, BCL11B, CAMK4, CCR7, CD27, CD3D, CD3E, CD3G, CD6, CD7, DGKA, EPHX2, EVL, FHIT, FLT3LG, GIMAP7, ICOS, IL6ST, IL7R, ITPKB, JUNB, KLF2, LAT, LCK, LDLRAP1, LEF1, LEPROTL1, LTB, MAL, MGAT4A, NELL2, NOSIP, OXNAD1, PASK, PIK3IP1, PRKCA, RCAN3, SERINC5, SH3YL1, TCEA3, TCF7, TLE5, TRABD2A, TRAT1, TSHZ2, TXK, ZNF331
Column: bcd-24-0342_supplementary_tables_s1-s21_suppst1.xlsx-S2_-_Cell_State_Markers-CD4_Naive

Genes (50): ABLIM1, ANXA2R, APBA2, APBB1, ATM, ATP6V0E2, BCL11B, CAMK4, CARS1, CCR7, CD27, CD3D, CD3E, CD3G, CD7, CD8A, CD8B, CLEC2D, CPA5, EVL, FBXO32, FLT3LG, IL7R, LCK, LDLRAP1, LEF1, LEPROTL1, LRRN3, LTB, MAL, MGAT4A, NELL2, NOSIP, OXNAD1, PASK, PCSK1N, PDE3B, PIK3IP1, PLEKHB1, PRKCA, PRMT2, RCAN3, S100B, SERINC5, SH3YL1, TCF7, THEMIS, TOB1, TRABD2A, TXK
Column: bcd-24-0342_supplementary_tables_s1-s21_suppst1.xlsx-S2_-_Cell_State_Markers-CD8_Naive

Genes (50): AQP3, ARID5B, CD2, CD27, CD28, CD3D, CD3E, CD3G, CD5, CD52, CD6, CDC25B, CLDND1, CNN2, CORO1B, CRIP1, CTLA4, DOK2, DUSP4, EML4, ETS1, EVL, GBP2, GIMAP4, HAPLN3, ICOS, IL10RA, IL2RA, IL32, ISG20, ITGB1, LAT, LCK, LEF1, LTB, MAF, MT1E, OPTN, PASK, PBXIP1, RGS1, SIRPG, SIT1, SKAP1, SLFN5, SPOCK2, TBC1D4, TIGIT, TLE5, TRAF3IP3
Column: bcd-24-0342_supplementary_tables_s1-s21_suppst1.xlsx-S2_-_Cell_State_Markers-CD4_Regulatory

Genes (50): AP3M2, AQP3, ARID5B, BCL11B, CAMK4, CD2, CD3D, CD3E, CD3G, CD40LG, CD5, CD6, CD69, CORO1B, CREM, CRIP2, DNAJB1, EML4, EVL, FLT3LG, GATA3, ICOS, IFITM1, IL32, IL7R, INPP4B, ITGB1, JUNB, KLF2, LAT, LCK, LEPROTL1, LTB, MAL, PASK, PLK3, RCAN3, RGCC, RORA, SLC2A3, SPOCK2, TCF7, TNFAIP3, TNFRSF4, TRADD, TRAT1, TSHZ2, TTC39C, ZFP36L2, ZNF331
Column: bcd-24-0342_supplementary_tables_s1-s21_suppst1.xlsx-S2_-_Cell_State_Markers-CD4_Central_Memory

Genes (50): AQP3, ARHGAP15, CCR6, CD2, CD3D, CD3E, CD3G, CD40LG, CD48, CD52, CD6, CORO1B, CRIP1, CRIP2, DPP4, EML4, EVL, FLT3LG, GATA3, GPR171, IFITM1, IL23A, IL32, IL7R, ITGB1, JUNB, KLRB1, LCK, LTB, MAL, MGAT4A, MPZL3, NOSIP, NSG1, PBXIP1, PDE4D, PERP, RCAN3, RORA, SPOCK2, SYNE2, TLE5, TNFAIP3, TNFRSF18, TNFRSF25, TNFRSF4, TOB1, TRADD, TRAT1, TTC39C
Column: bcd-24-0342_supplementary_tables_s1-s21_suppst1.xlsx-S2_-_Cell_State_Markers-CD4_Effector_Memory

Genes (50): ATG2A, BTG1, CCL3, CCL4, CCL4L2, CCL5, CD160, CD3D, CD3E, CD69, CD8A, CD8B, CMC1, CREM, CRTAM, CST7, CTSW, CXCR4, DNAJB1, DUSP2, FCRL6, FYN, GZMA, GZMK, GZMM, HCST, IFNG, IFRD1, IL32, KLRD1, KLRG1, LAG3, LYAR, NKG7, NR4A2, PIK3R1, PPP2R5C, PRKCH, PYHIN1, RGS1, RUNX3, SH2D1A, STK17A, SYTL3, TIGIT, TSPYL2, TUBA4A, XCL1, XCL2, ZNF331
Column: bcd-24-0342_supplementary_tables_s1-s21_suppst1.xlsx-S2_-_Cell_State_Markers-CD8_Effector_Memory_1

Genes (49): APOBEC3G, C12orf75, CCL4, CCL5, CD2, CD247, CD3D, CD3E, CD3G, CD8A, CD8B, CMC1, CST7, CTSW, DUSP2, FCRL6, FGFBP2, GNLY, GZMA, GZMB, GZMH, GZMM, HCST, IFNG, IL32, JAKMIP1, KLRD1, KLRG1, LAG3, LCK, LITAF, LYAR, MYO1F, NKG7, PATL2, PLAAT4, PPP2R5C, PRF1, PRSS23, PYHIN1, RORA, S1PR5, SAMD3, SYNE1, SYNE2, SYTL3, TBX21, TGFBR3, ZNF683
Column: bcd-24-0342_supplementary_tables_s1-s21_suppst1.xlsx-S2_-_Cell_State_Markers-CD8_Effector_Memory_2

Genes (50): BCL11B, BTG1, CCL5, CD2, CD27, CD3D, CD3E, CD3G, CD6, CD7, CD8A, CD8B, CD96, CLEC2D, CXCR3, CXCR4, DNAJB1, DUSP2, EML4, EVL, FYN, GZMK, GZMM, HCST, IL32, IL7R, JUN, JUNB, KLF2, LAG3, LAT, LCK, LEPROTL1, LTB, LYAR, MGAT4A, NELL2, NR4A2, PIK3IP1, PIK3R1, RORA, RUNX3, SPOCK2, STAT4, SYNE2, TCF7, TNFAIP3, TSPYL2, ZFP36L2, ZNF331
Column: bcd-24-0342_supplementary_tables_s1-s21_suppst1.xlsx-S2_-_Cell_State_Markers-CD8_Central_Memory

Genes (50): AQP3, BTG1, CCL5, CD2, CD3D, CD3E, CD3G, CD7, CD8A, CD96, CST7, CTSW, CXCR4, DPP4, DUSP2, EML4, FYN, GPR171, GPR65, GTF3C1, GZMA, GZMK, GZMM, HCST, ID2, IL32, IL7R, JUN, KLRB1, KLRG1, LAG3, LTB, LYAR, MAF, MYBL1, NCR3, NFKBIA, NKG7, PARP8, PERP, RORA, SH2D1A, SH2D2A, SLC4A10, SPOCK2, SYNE2, SYTL2, TC2N, TNFAIP3, TNFRSF25
Column: bcd-24-0342_supplementary_tables_s1-s21_suppst1.xlsx-S2_-_Cell_State_Markers-CD8_Tissue_Resident_Memory

Genes (50): ANXA6, APOBEC3G, APOBEC3H, C12orf75, CCDC167, CCL5, CD2, CD3D, CD3G, CD5, CD6, CD70, CD8A, CD8B, CDC25B, CDKN2A, CNN2, CORO1A, COTL1, CRIP1, CTLA4, CXCR3, DUSP4, GBP1, GBP2, GIMAP4, GZMA, GZMH, GZMK, IFNG, IL32, ITM2A, JAKMIP1, LAG3, LAT, LCK, MT1E, MT1F, MT2A, OASL, PHF19, PSMB9, RGS1, RRM2, SH2D1A, SIRPG, SIT1, TAP1, TIGIT, ZAP70
Column: bcd-24-0342_supplementary_tables_s1-s21_suppst1.xlsx-S2_-_Cell_State_Markers-T_Proliferating

Paper: PMC12209776 (part 1 of 4)
